Paper: PMC3698960
Source: Rummagene, which extracts columns of genes from supplementary tables. Genes are given as human symbols even where the study used another organism, and not in the table's order.

Column: v1.xml-Table_2-Symbol
Genes (5): CXCL10 VEGFC CDH5 CXCL6 EGF

Column: v1.xml-Table_3-Symbol
Genes (7): TYMP EFNA1 THBS2 FGF2 EFNB2 CXCL5 NRP1

Column: v1.xml-Table_4-Symbol
Genes (5): ID3 ITGB3 IFNA1 COL4A3 CCL11
